Gene lists read by software from the paper's tables and supplementary files (Rummagene). Names were converted to human gene symbols, whatever the organism studied; row order is not kept.

Genes (714): KIT, SFTPD, CNDP1, CCL24, BOC, NCS1, RELT, MET, CPVL, CCL21, CADM3, PTPRS, CDH1, COLEC12, CD177, CCL3, TOP2B, NBL1, LTA, AKR1B1, KITLG, LGALS1, LCN2, CA9, CXCL9, FABP2, F2R, ANGPT2, SIGLEC7, GFRA1, SDC4, PODXL, TIMP1, JAM2, ENG, ADAM22, APEX1, CCL20, EFNA4, GALNT10, GPC5, CCL4, TREML2, NCAM1, ITGA5, DPP4, CCL2, S100A11, TLR3, ST3GAL1, PLA2G7, FCRL5, SCGB3A2, CLEC1B, PRDX1, NUDT5, HBEGF, JUN, PTN, THBS2, MSR1, TPP1, PRDX6, L1CAM, CPE, TIMD4, MFAP5, ADAM23, CHIT1, NMNAT1, SIRPB1, B4GALT1, CRISP2, TMPRSS5, SCARA5, SIRPA, RSPO3, ATP6AP2, SCARF2, ARSB, GP1BA, CD160, BCL2L11, STX8, IL7R, GFER, SFRP1, LILRB1, RARRES2, TINAGL1, GP6, KLK11, KLK4, IL10RB, CPA2, PTS, CD63, PPIB, IGF1R, CCDC80, KDR, DLL1, SPP1, CNTN1, THOP1, STC1, CD58, ASAH2, EIF4B, CCL18, GALNT2, SOD1, AKT1S1, ANGPTL1, LYVE1, BMP4, CA14, ITGB2, VWA1, DNER, CSF2RA, SPINK1, VSIG4, CDH6, DDAH1, NRP2, GAS6, SPINK5, RGMA, CTSH, B4GAT1, DKK1, PSG1, SEZ6L2, CTRC, HAVCR2, MEPE, LY9, CDH2, CCN3, FKBP5, MDGA1, IFNGR2, PLAUR, CD200R1, IL17RA, SEMA3F, GUSB, TCN2, ARSA, AXL, CA3, ACP5, HMOX2, CCN5, MOG, VAT1, BTC, CXCL16, FAS, PON3, LGALS4, TYRO3, SELPLG, VEGFA, AIFM1, NRP1, SRP14, PAMR1, GALNT7, CKAP4, CD2AP, ICAM1, CA2, CDH3, CA13, CD6, TIE1, PLXNB2, MBL2, ADAM15, TIMP4, DEFA1, ENTPD6, PLAU, PLXNB3, CCL19, PTK7, CTSF, BCAM, OMD, SEMA7A, FABP9, IL18R1, HAVCR1, VCAM1, CD109, YES1, RASSF2, PDGFA, THBS4, FASLG, CBLIF, THY1, MAEA, ANGPTL7, DFFA, C1QA, DSG3, HS3ST3B1, CD300LF, CD4, SNAP29, SIGLEC9, MMP2, LSP1, APOM, IL33R, CTSZ, ICOSLG, SERPINE1, CST6, PVR, TFRC, AMBP, CCL8, SCARB2, PRKAB1, MMP10, DPP6, CD46, DDR1, SUMF2, CLSTN3, OPTC, SPINT1, ERBB2, MSTN, ACP6, RCOR1, LAIR1, MAD1L1, PCSK9, SRC, APLP1, INPPL1, CXCL1, SNCG, TEK, PILRB, SDC1, TNF, ERBB4, TNFRSF11B, TNFRSF11A, TFPI, PLAT, SPINT2, AMIGO2, PLXNA4, ENTPD5, FKBP4, GZMB, PRDX5, FCRL1, REG3A, SORT1, GFRA3, ANG, MSMB, AREG, TACSTD2, DKK4, CD200, DPP10, ADGRG1, LILRA5, PLXDC1, FCGR2B, LGMN, BMP6, PRTG, LTBR, ANGPT1, PDGFC, MFGE8, NOTCH1, VASN, CD209, HSPB1, ROBO2, PIGR, METAP2, CXCL10, ALDH1A1, PI3, CD300E, MMP9, CHL1, NTRK3, LGALS9, COMT, EPO, PDGFRB, NPPC, TGFBI, CCL5, PRCP, ALCAM, ENO2, PILRA, TNFSF13B, RSPO1, CCL25, SERPINA7, CXCL14, CCL16, CDHR5, PVALB, BAMBI, LAYN, EPHB6, KLK8, COL1A1, ESAM, TNFRSF9, MMP1, MCFD2, KIRREL2, OMG, ESM1, SEMA4C, CD8A, CD302, DCBLD2, CD48, DKK3, MAGED1, CD99L2, COL18A1, S100A4, CCN1, HTRA2, NRCAM, IL2RA, GNLY, WFIKKN2, SEZ6L, ADGRE2, FGFBP1, CRTAC1, CFHR5, CD164, EGFL7, NBN, ADAM8, EIF4EBP1, COL4A1, THBD, GPC1, IGFBP3, SOD2, CNTNAP2, ANPEP, RARRES1, DCTN1, CEACAM1, TMSB10, INHBC, PDGFRA, CXCL13, ROBO1, FABP4, CES1, ITGAV, GRN, CD300C, ICAM3, CLEC7A, CTSO, FCGR3B, ADGRG2, PAPPA, KLK6, CXCL11, ARHGEF12, TREM1, CD69, AARSD1, NCF2, TAFA5, CPA1, CDH5, SPON2, KYNU, COCH, KLRD1, IL13RA1, FRZB, CLEC4D, LILRB5, FETUB, SERPINA9, KLK10, WFDC2, DRAXIN, OSCAR, QPCT, EZR, TNFRSF6B, CCL13, IFI30, EPCAM, SIGLEC1, FCGR2A, CTSL, IGSF3, CCL17, LRIG1, LPL, FAM3B, IL1R2, TPSAB1, BAG6, DPP7, CD59, IGFBP7, ANXA1, FGF19, PLTP, GDF15, FLT3LG, MIA, SPOCK1, ITGB1, CXCL17, VMO1, CASP3, ADA, IL16, SPARC, CCL15, CPXM1, SCARF1, MMP7, HGF, SMAD5, ANGPTL3, RTN4R, MMP12, TGFBR3, ADM, MATN2, STIP1, CPB1, FLRT2, NUCB2, MVK, CNTN4, FAM3C, SCAMP3, ABL1, CTSC, CRKL, CLEC5A, NPM1, IFNLR1, IL6R, FURIN, ST6GAL1, MPO, SMOC2, SCG2, HMOX1, DLK1, MARCO, SOST, CA1, UMOD, EPHB4, CCL14, CXADR, TMPRSS15, FBP1, AOC3, ALDH3A1, IGF2R, CRELD2, OSM, PGLYRP1, CAPG, CTSD, PRSS8, MESD, PDGFB, KLK14, QDPR, CNTN2, TYMP, HEXA, FST, IGFBP2, TFPI2, CLEC14A, CCN4, SPINK4, P4HB, TSHB, NAAA, CANT1, CASP8, DDC, CXCL5, REG1A, CD1C, NID2, SPARCL1, IL36R, LAMA4, ACVRL1, TGM2, LAT2, VCAN, CPM, CNTN5, BLMH, CLSTN1, BCR, CRHBP, CA6, TNFRSF1A, EPHA2, TXNDC15, XG, LGALS8, RET, PON2, LYN, IL1RN, AZU1, NPTXR, RNASE3, IL17RB, HEXIM1, SAA4, MEP1B, CD5, IGFBPL1, KYAT1, CLSTN2, FGFR2, HSPG2, ICAM5, WNT9A, PTPRF, TIGAR, PFKM, RRM2B, REG4, SERPINA5, SERPINB6, HDGF, NCAN, PCOLCE, CXCL6, ERBB3, UNC5C, CD83, CD300LG, MANF, MIF, PRTN3, FCN2, NOTCH3, NELL1, EDA2R, MATN3, CD93, ITGAM, IGFBP1, TNR, CTSV, CHRDL2, CX3CL1, TGFBR2, KAZALD1, ITM2A, TNXB, TNC, DAG1, GPNMB, ITGB5, CLEC11A, FUCA1, TNFRSF19, NECTIN4, MSLN, SIGLEC10, CRH, C1QTNF1, CA12, ASGR1, TNFRSF1B, GLB1, GZMA, MANSC1, STAMBP, ACAN, LRP11, MYOC, CALR, LTBP3, PRSS27, IKBKG, PCDH1, IGFBP6, HSPB6, LILRB2, LDLR, VWC2, TNFRSF21, NID1, FSTL3, WIF1, RGMB, PXN, F11R, LAIR2, NECTIN2, CCL28, TFF2, COMP, ADGRB3, IL17D, CCL23, SMPD1, MDK, VSIG2, SMOC1, GAL, CDON, GFRA2, BLVRB, NTRK2, MEGF9, CDCP1, CLMP, ROR1, PODXL2, TXNDC5, ENPP7, AGRP, GLO1, IL1R1, FOLR3, CSTB, NADK, CST5, HS6ST1, EGFR, INPP1, C2, LRP1, SPON1, FGF21, ENTPD2, BTN3A2, CLUL1, CSF1, SERPINB8, PEAR1, HNMT, OLR1, OSMR, KLK13, TFF3, SORCS2, VEGFD, CA4, NXPH1, DSC2, PPP3R1, PPP1R2, TXLNA, ANGPTL4, CRIM1, LYPD3, LRPAP1, PAG1, LACTB2, IFNGR1, MMP3, NOMO1, PRSS2, ICAM2, SLITRK2, METRNL, LTBP2, CR2, FOLR1, BCAN, FAP, PAM, XPNPEP2, PRELP, PEBP1, PARK7, NPDC1, EFEMP1, RBKS, IDUA, LGALS7, VIM, ULBP2
Column: tvst-12-11-9_s003.xlsx-Data-GeneName
Caption: only 33 and 40 proteins correlated significantly and relevantly for VH–SE and AH–SE, respectively (**Supplementary Table S2**)  Supplement 3

Paper: PMC10629536
